Source: Rummagene, which extracts columns of genes from supplementary tables. Genes are given as human symbols even where the study used another organism, and not in the table's order.

Genes (14): CEBPA, CREBBP, CSF2, DUSP1, HIF1A, IKBKB, IL1B, IL5, IL6, NR3C1, PPARG, SMARCA4, TGM2, TNF
Column: pone.0191402.s002.xlsx-Sheet1-S2_IPA_analysis_on_upstream_regulators_filtered_to_Proteins_RNA_and_Genes_and_further_filtered_by_absolute_z-score_of_2_sorted_by_decreasing_z-score_on_Day_2
Caption: observed and compared their activation/inhibition states at the different post-irradiation times (Fig 5 and **S2 Table**)  IPA regulatory factor analysis.Complete list of IPA generated upstream regulators with z-scores, based on network analysis of gene lists and expression changes at days 2, 5 and 30.(XLSX)  Click here for additional data file

Genes (11): ANGPT2, EPO, HOXD10, IFNG, MAP3K8, PGR, SCD, SREBF1, STAT3, TGFB1, TGFB2
Column: pone.0191402.s002.xlsx-Sheet1-Unnamed_6

Genes (40): AR, ARHGDIG, CD14, COL18A1, CTNNB1, EBF1, EIF2AK2, F2, FGF2, FN1, FOXO3, HRG, IL17RA, IL1RN, IL3, JAG2, KLF2, LIF, MET, MYC, MYD88, NCSTN, PIK3R1, PLG, PPARGC1B, PPRC1, PRKCA, PRL, PTPRJ, RELA, RHO, SELPLG, SIRT1, SMAD4, THPO, TICAM1, TNFRSF8, TP53, TP63, VIPAS39
Column: pone.0191402.s002.xlsx-Sheet1-Unnamed_12

Genes (476): ABCA1, ABLIM1, ABLIM3, ABTB1, ACAA1, ACOT11, ACP3, ACP5, ACSL1, ADAP2, ADARB1, ADM, AFAP1L2, AFF3, AGTPBP1, ALCAM, ALOX5, ALPK1, AMDHD1, AMOTL2, ANG, ANXA3, APOBEC3B, APOBR, APOD, AQP3, AQP9, ARHGAP21, ARHGAP27, ARHGAP42, ARHGEF10, ARHGEF11, ARRDC3, ASAH1, ATG7, AZU1, BAIAP2L2, BBC3, BEX2, BMP6, BRI3, C19orf38, C1GALT1C1, C1QA, C1QB, C1orf162, C1orf198, C3orf22, CARD6, CASD1, CCDC146, CCDC9B, CCL4L2, CCR5, CCRL2, CD163, CD2, CD274, CD300A, CD300C, CD300LD, CD300LF, CD69, CD8A, CD9, CD93, CDC42EP2, CDKAL1, CDKN2D, CEBPA, CEBPB, CEP85L, CFD, CHST11, CHST13, CHST6, CKLF, CLCN5, CLDN5, CLEC1B, CLEC4A, CLEC4G, CLEC7A, CLIC5, CLPSL2, CLU, CMKLR1, CMTM5, CMTM8, COL9A2, CPEB4, CSF3R, CTSB, CTTN, CXCL2, CXCR1, CXCR6, CXXC5, CYFIP2, CYRIA, CYTH4, DACT3, DAGLA, DAPK1, DDIT3, DEFB1, DESI1, DHRS9, DISP1, DLK1, DOCK4, DRAM1, DUSP3, DUSP6, ECM1, EFHD2, EHD2, ELFN2, EMB, EOMES, EPAS1, ESAM, EXOC3L4, F11R, F13A1, FABP5, FASLG, FCER1G, FCGR2B, FCGR2C, FCGR3A, FCHO2, FCMR, FFAR2, FGD4, FGR, FHL2, FKBP1B, FNDC3B, FOXD1, FOXO3, FOXO4, FPR1, FURIN, GADD45G, GALNT1, GALNT3, GAS2L1, GDF15, GFI1, GK, GLIPR2, GNAZ, GNG10, GNG11, GNLY, GOLIM4, GP1BB, GP9, GPNMB, GPR171, GPR174, GTF3C3, GUCY1A1, GUCY1B1, GZMA, GZMB, GZMH, GZMK, GZMM, H2AC19, H2AC6, H2AC7, H2AC8, H2BC11, H2BC12, H2BC13, H2BC14, H2BC18, H2BC3, H2BC5, H2BC9, H3-5, H3C1, H4C6, HAS1, HCK, HCST, HEG1, HGD, HGF, HSBP1L1, HSP90AA1, HTR7, IDO1, IDO2, IER5L, IFITM2, IFNGR1, IFNGR2, IGF2BP3, IGSF6, IKZF2, IKZF3, IL13RA1, IL1B, IL1R1, IL1R2, IL1RAP, IL2RB, IL7R, IRAG1, IRAK3, ITGA2B, ITGA5, ITGB3, ITGB5, ITM2B, ITPRIPL1, ITSN1, JAKMIP1, JAML, JUNB, KCNJ15, KCNJ2, KCNN3, KIAA0040, KLF7, KLHDC7B, KLHL11, KLRB1, KLRC4, KLRD1, KLRF1, KLRK1, KMT2A, LAMB2, LCE3C, LCK, LGMN, LILRA1, LILRA2, LILRA4, LILRB1, LIMK2, LMO2, LOXL3, LPCAT2, LPIN2, LPL, LRRC25, LRRK2, LST1, LTBP1, LTBR, LY6G6F, LY96, LYN, MAFB, MAGIX, MAMLD1, MAP1LC3A, MARCKSL1, MBOAT1, MCOLN2, MCTP1, MEIS1, MFAP3L, MFSD2B, MGLL, MKNK1, MLH3, MMP25, MNDA, MPIG6B, MPZL2, MRRF, MSANTD1, MSRB1, MTURN, MYCT1, MYD88, MYEOV, MYLK, MYZAP, NACC2, NAIP, NCF1, NCR3, NDRG2, NECTIN2, NENF, NEXN, NKG7, NOD2, NRARP, NRGN, NT5DC4, NT5M, OGFRL1, OPLAH, OXER1, P2RY12, P2RY13, PAQR5, PARD3, PCDH1, PDCD1, PDE4D, PDE5A, PDP2, PDSS1, PEX11A, PF4, PF4V1, PFKFB4, PIK3CB, PLEK, PLEKHG1, PLXNB3, PMAIP1, PNMT, PODXL2, POLA2, POM121, PPBP, PPFIA4, PPP2R2B, PRF1, PRKAR2B, PRR13, PRSS57, PRXL2A, PTAFR, PTCRA, PTGDR, PTGR1, PTX3, PYCARD, PYDC1, PYGM, RAB24, RAB30, RAB31, RAB3IP, RAB6B, RAP2A, RARA, RASGRP4, RBM41, RGS18, RGS2, RGS9, RHOB, RIPOR3, RNASET2, RNF11, RNF13, RNF144B, RNF149, RORA, RSPH3, RSPH9, S100A11, S100P, SAG, SAMD9, SAMD9L, SAT1, SEC14L1, SECISBP2L, SELENOP, SELP, SEMA4C, SERPINB1, SETD9, SFXN5, SHC2, SIGLEC11, SIGLEC9, SIRPB1, SLAMF6, SLC11A1, SLC16A3, SLC25A37, SLC30A4, SLC31A2, SLC35E3, SLC36A1, SLC40A1, SLC46A2, SLC6A4, SLC7A7, SLC9A1, SLK, SMIM1, SMIM3, SMIM5, SMO, SMOX, SNX10, SOCS3, SOD2, SORT1, SPI1, SPINT1, SPRY2, SRMS, SRXN1, ST3GAL4, STARD8, STK39, STX3, STXBP4, STXBP6, SULT1A2, SULT1A4, SYNE1, SYNJ1, SYTL2, TBX21, TCF7L2, TCIRG1, TCL1A, TFAM, TFPI, THBD, TICAM1, TIMP1, TJP2, TLR1, TLR2, TLR4, TLR6, TMEM121B, TMEM158, TMEM91, TMLHE, TNFAIP6, TNFRSF10C, TNFRSF1A, TNFRSF21, TNFSF13B, TRAF5, TREML1, TRIM22, TSC22D1, TSHZ1, TSPAN33, TSPAN4, TSPAN5, TSPAN9, TST, TUBA8, TUBB1, TUBB2A, TUFT1, TUSC3, TUT7, TYROBP, UPP1, USP15, VANGL1, VCL, VDR, VMO1, VPS37D, VSIG4, VSIR, VWF, WDFY3, WDR13, WIPI1, ZFP36, ZGLP1, ZYX
Column: pone.0191402.s001.xlsx-Day_2_class_comparison-Unnamed_5
Caption: FDR < 10% at the mRNA level on 2, 5 and 30 days, respectively (**S1 Table**)  Significantly differentially regulated genes.Gene lists of differentially expressed genes at all time-points in the study.(XLSX)  Click here for additional data file

Genes (235): ABCA1, ABLIM1, ABTB1, ACAA1, ACP5, ADARB1, ADCY4, ADGRE2, ADGRE3, AFAP1L2, ANXA2R, AQP3, AQP9, ARAP3, ARHGAP27, ARHGAP42, ARRDC4, ATP7A, AUTS2, BBIP1, BCL11A, BCL2A1, BCL9L, BIK, BMX, C1QA, C3orf22, CAMP, CASD1, CBX5, CCDC159, CCL4L2, CCNJL, CCR5, CD300C, CD300E, CD300LD, CD48, CD79A, CD9, CDC42EP2, CDC50A, CEACAM8, CFD, CHST6, CKLF, CLDN5, CLEC17A, CLEC1B, CMTM8, COL11A2, COL9A2, COX7B, CPAMD8, CPNE5, CRISPLD2, CSAD, CST5, CTSG, CYB5R1, CYBRD1, CYFIP2, CYP4F2, CYP4F3, CYSTM1, DAW1, DEFA3, DENND3, DOCK4, DTWD2, DUSP6, EFR3B, ELFN2, EOMES, ETS1, EVI2A, FAR2, FCHO2, FCHSD2, FCMR, FCRLA, FFAR2, FGD5, FNBP1L, FNDC3B, FRY, GATA3, GCA, GFI1, GFI1B, GK, GNLY, GOLIM4, GPSM1, GUCY2C, H2AC6, HAL, HAS1, HBG1, HEG1, HLA-DOB, HLA-DQA1, HLA-DQB1, HS3ST1, HS3ST3B1, HSBP1, HSP90AA1, HVCN1, IDO2, IER5L, IFI27L1, IGSF6, IKBIP, IL1R1, IL1R2, IL2RB, INHBB, ITPR1, JAKMIP1, JAML, JUP, KDM4C, KIAA0040, KLHL38, LAMB2, LBH, LILRB1, LILRB4, LIMK1, LMAN2L, LMTK1, LOXL3, LST1, LY96, MARCKSL1, MBOAT7, MDM2, MICOS10-NBL1, MME, MMP25, MSANTD1, MXD1, MYBPHL, NABP1, NAIP, NECTIN2, NLRX1, NRARP, ODAD3, OGFRL1, P2RY13, PAQR5, PARP1, PCDH1, PCNX2, PDE5A, PDP2, PEX11A, PHKB, PI16, PKD1L2, PLA2G2A, PLBD1, PODXL2, POM121, PPFIA4, PPM1K, PPP1R35, PPP2R2B, PRF1, PRMT8, PROK2, PTCRA, PTGDR, PTGIR, PYGM, RAB30, RASGRP4, REPS2, RFTN1, RGS18, RGS2, RHOB, RNF13, RPRD1A, RTN4RL1, S100A12, S100A5, S100A9, SAG, SAMD9, SCUBE1, SELENBP1, SEMA4C, SETD3, SETD9, SGK1, SHCBP1, SLC11A1, SLC16A3, SLC25A16, SLC46A2, SLC5A10, SMC1A, SMIM1, SNX24, SPRY2, ST6GALNAC2, STEAP4, STOM, SULF2, SYNE1, SYNJ1, SYTL3, TAL1, TBX21, TIMM8B, TLR3, TLR6, TMEM91, TMLHE, TPK1, TPT1, TSHZ1, TSKS, TSPAN16, TSPYL5, TUT7, USP10, USP32, VANGL1, VOPP1, VPS41, VWF, WDFY3
Column: pone.0191402.s001.xlsx-Day_5_class_comparison-Unnamed_5

Genes (457): ABCA1, ABCC5, ABO, ACAD10, ACBD4, ACP7, ACSM5, ADAMTS7, ADCY4, ADGRE2, ADM, ADM2, ADPRH, AFMID, AIF1, AKR1C3, ALCAM, ALDH3A1, AMDHD1, AMN, ANKDD1A, ANO6, AP3S1, APH1A, AQP9, ARAP3, ARFRP1, ARHGAP26, ARHGEF10L, ARRDC4, ASAH1, ASB10, ATG3, ATP1A3, ATP7A, AZIN1, BBIP1, BCL11A, BCL2, BCL2A1, BCL6, BCL9L, BDKRB2, BLCAP, BNIP2, C19orf25, C1orf226, C21orf58, C6orf89, C8orf58, CA6, CABLES1, CALY, CAPZA2, CARD6, CASP4, CASP5, CASP7, CCDC149, CCNJL, CD163, CD177, CD7, CD72, CD8B, CD93, CDC42EP2, CDCA2, CDK19, CDKN1C, CDKN2A, CEACAM1, CEACAM8, CEBPB, CENPE, CENPW, CERT1, CFAP107, CFAP74, CFAP97D1, CFD, CHST15, CKLF, CLCF1, CLCN5, CLEC7A, COL11A2, CREM, CRYBG3, CTBP2, CTBS, CTSB, CXCR2, CYBRD1, CYGB, CYP17A1, CYP4F2, DAW1, DBP, DDX51, DERL3, DGAT1, DGKZ, DIP2C, DOT1L, DPEP3, DPM3, DRAM1, DRICH1, DTWD2, DUSP6, DUSP8, DUX4, EDEM3, EEF2, ELFN1, ELK4, ESAM, EVI2A, EVX1, EXOC3L1, FAAP20, FABP5, FADS2, FAM131C, FAM174B, FAM219A, FAM228B, FBRSL1, FBXL17, FCGR3A, FCMR, FMO5, FNDC3B, FRY, FZD1, GAB2, GABRP, GALNT3, GCA, GGT7, GLI1, GLI4, GLIPR2, GNAO1, GNB4, GNG10, GPR15, GPR176, GPR25, GPR65, GPR88, GRAP, GSTO1, GZMK, HAS1, HBQ1, HBZ, HHLA2, HIF3A, HMG20B, HMHB1, HOXA10, HOXA9, HSBP1, HSF1, HSPG2, ICAM3, IDO2, IER5L, IFI27L1, IFNGR1, IGF2BP3, IGSF6, IL1R1, IL1RAP, IL2RG, IL6ST, IQSEC2, IQSEC3, IRAK3, ITGAV, ITPRID1, ITPRIPL2, IVNS1ABP, JAML, JDP2, KATNBL1, KCNC3, KCNE3, KCNJ2, KCNQ3, KCTD12, KCTD19, KDM1A, KDM5B, KIAA0040, KIAA1549, KISS1R, KLF11, KLF16, KLHL29, KLHL38, KLHL42, KLRB1, KRT31, KRT7, KRT73, KRT81, KRT85, KRT9, KRTAP4-7, LAMP2, LBH, LCE1A, LCE1C, LCE1D, LDLRAP1, LFNG, LGALS3BP, LGR6, LHX3, LILRA6, LIME1, LIPE, LMTK1, LRRC25, LRRK2, LTBP3, LTK, LY6G6F, LY96, LYST, MAFB, MAP2K6, MAP4, MAPK12, MARCKSL1, MAU2, MEX3D, MGA, MIOX, MITF, MMP17, MNDA, MOCS3, MOSPD2, MST1, MT-ATP8, MTMR10, MXD1, NABP1, NACC2, NAIP, NCAM1, NECTIN2, NET1, NFAM1, NFIX, NIBAN1, NIP7, NKX1-2, NLRC3, NOD2, NOTCH2, NPB, NPC1L1, NPPA, NQO2, NRGN, NYX, OBSCN, OR10H2, OR1S1, OR2M7, OSBPL11, OTOS, OXER1, P2RX2, PALLD, PATL2, PCDHGA8, PCED1B, PCNX2, PCP4, PDCD5, PDE8A, PDK4, PI16, PITPNA, PLA2G2A, PLA2G7, PLAAT5, PLBD1, PLCB1, PMP22, POLD3, POLR1C, POLR2H, PPDPF, PPM1F, PPP1R14A, PPP1R3B, PRAC2, PRDM8, PRELID1, PRKCQ, PRRC2B, PRSS55, PSD4, PTAFR, PTGS2, PTMS, PTPN12, PTPRCAP, PTPRE, RAB3IP, RABGEF1, RAD54L, RALB, RAPH1, RASL10A, RC3H1, RCAN3, RETN, RGS18, RGS2, RGS3, RHOB, RHOQ, RNF103, RNF13, RNF144B, RNF149, RNF222, RNFT1, RPL11, RPRD1A, RSPH3, S100A12, S100A5, SAMD11, SAMD9, SCARB2, SCGB1A1, SCUBE1, SELENOM, SELENOP, SFRP5, SHCBP1, SHISA4, SLC11A1, SLC18B1, SLC22A31, SLC25A16, SLC25A37, SLC2A14, SLC31A2, SLC35E3, SLC36A1, SLC36A4, SLC5A10, SLC6A6, SLC9A5, SLCO3A1, SLFN11, SLIT3, SNCB, SNED1, SNX10, SORBS3, SOX3, SPSB4, SPTAN1, SREBF1, SRRM3, SSBP3, SSH2, SSTR3, SSX2, SSX5, ST6GALNAC5, STAC3, STAM2, STX3, SULF2, SUSD4, SYNE1, SYNGR4, SYT3, TAF5L, TAF6L, TAS1R3, TAS2R60, TDRD6, TEP1, TES, THAP10, THBD, TIE1, TIGD7, TIMP2, TINAGL1, TLCD3B, TLR1, TLR4, TLR6, TMEM154, TMEM170B, TMEM238, TMEM71, TMTC1, TNNI2, TNRC18, TNXB, TOR2A, TOR3A, TPK1, TPP1, TPSG1, TRAF4, TRIB1, TRIM22, TRIM24, TRIM36, TRPC6, TSC1, TSLIG2, TUB, TXN, TYMP, UCP2, UGT3A1, USP45, USP5, UVSSA, VAMP2, VDR, VGLL3, VMO1, VPS37C, VSIG4, VWA1, VWA5A, WASHC1, WASHC2C, WDFY3, WWC2, XKR9, ZBTB3, ZC3H12D, ZCCHC18, ZHX3, ZNF432, ZNF497, ZNF770, ZNG1E
Column: pone.0191402.s001.xlsx-Day_30_class_comparison-Unnamed_5

Paper: PMC5774773
